Paper: PMC12525079
Gene lists read by software from the paper's tables and supplementary files (Rummagene). Names were converted to human gene symbols, whatever the organism studied; row order is not kept.

Column: ijms-26-09565.nxml-Table_1-TRP_Subfamily
Genes (21): MCOLN2 MCOLN3 PKD2L1 PKD2L2 TRPC3 TRPC4 TRPC5 TRPC6 TRPC7 TRPM2 TRPM3 TRPM4 TRPM5 TRPM6 TRPM7 TRPM8 TRPV2 TRPV3 TRPV4 TRPV5 TRPV6
